Gene lists read by software from the paper's tables and supplementary files (Rummagene). Names were converted to human gene symbols, whatever the organism studied; row order is not kept.

Genes (348): MAGEE1, VMA21, TP53TG3B, CFAP90, OR51S1, PRIM2, LRP1B, FAM135B, DYDC2, RBFOX1, ASIC2, TBX3, CRBN, KCNV1, IRX1, HTR1E, MAT2B, CCL7, TBX5, CHD9, CA10, TMEM170B, CCDC91, KCNU1, DYNLRB2, SH2D4B, C16orf82, LRRC70, PIPOX, ZNF596, CLSTN2, OR4C45, PCSK2, TBC1D1, FRG1, ZNF2, SETMAR, MGMT, FGF13, PSPC1, PENK, SLC28A3, ANO3, RUNX1T1, USHBP1, MLLT1, CHODL, ZSCAN18, AR, FMR1NB, ZBTB14, CLEC3A, IMMP2L, ZNF85, SOX5, ZNF221, DUSP22, IMPG1, DHRS2, FSHR, ISX, XYLT1, RLIM, ZNRF4, HTR1A, BAGE4, NEDD1, XDH, SORCS3, GHITM, FAM163B, LRRC4C, NLRP7, REG3G, BHLHE22, AGBL4, ALG10B, TAB3, PAPSS1, COL5A1, APP, ZNF557, GLT6D1, SEMA6D, DPP10, GUCY2F, RIT2, ARHGAP20, FSTL1, CNTN4, NELL1, C8orf48, NTM, PLCB4, ATRNL1, GPAM, C6, SPATA6, CCT8L2, MUC2, SEL1L, VWA5A, TRPC7, TSN, C8B, NRG3, OR5AS1, ZNF559-ZNF177, ZNF841, ZFP28, FOXC1, PPP2R2C, FANK1, CCND1, AKAIN1, DIP2C, HSPB8, CNTN6, PTGER4, HCN1, ACTRT1, ZNF750, FGF10, ZNF12, SGCZ, FBXO4, EBF1, STXBP6, LUZP2, NKAIN3, MAFB, SLC19A1, KLHL8, ELAVL4, FHL5, OTOR, CWH43, HS3ST1, TMEM200C, CTNNA2, GLRX3, PKHD1, PDLIM5, GABRG1, HNMT, COL12A1, ZNF283, KCNA4, EDA2R, GLT1D1, JPH2, MROH2B, CNTNAP4, CLVS2, SLC17A6, RPS6KA6, DLG2, CDH6, DMD, OR52R1, KIAA1217, TLR4, ACAD9, EPB41L3, HS6ST1, FUT9, MAF, ZNF879, SYT9, MINDY3, VCX, GYPC, OLFML1, N4BP1, GRIN3A, TFAP2D, ZNF300, SPRY3, PLA2G12B, HEPH, RADX, KCNIP4, VCX2, STAG1, ASXL3, FBXL7, SNAPC1, SLC15A4, TMEM38B, CNTN5, MAGEC2, ECI2, PBX1, ZNF610, PHACTR3, DUSP26, BMP2, CSMD1, ZNF613, NOL4, ZNF780B, IPO8, SGCD, TFAP2B, XKR4, GRM7, BICC1, FRG2C, BCL2L10, ANO5, ZNF350, EPHA3, ARHGAP28, LHFPL1, GRXCR1, PABPC4L, GPR63, PTPRT, MVB12B, ZNF521, C16orf95, CHD6, IMPACT, ST3GAL1, ABLIM2, CCNG1, SORCS1, WWOX, AFF2, GLI2, CNTNAP5, ADCY2, FAT3, MSL3, DDX18, TMEM132D, TENM4, KMT2C, FRMPD4, DLGAP1, SYT4, OR5D13, CYLC2, CNOT7, ZNF716, IRF4, YTHDF3, ASPNAT, TBC1D22A, SLC25A37, LRRTM4, IL36A, KCTD8, FAM181B, XPNPEP1, MANEA, TMEM39A, ZNF763, PIK3C3, OR52E2, GRIK2, SYT10, SUMO3, TAFA2, NRK, TBC1D32, ZEB1, TSKU, LARGE1, NTRK2, POU3F2, TOM1L1, PPP1R2B, TOX3, PEX5L, DCC, GCFC2, RALYL, OR8B8, NSUN6, LHCGR, GPD1L, GATA3, SOD3, OR5AK2, SLC44A1, DEFB115, CAPN13, FTCDNL1, DAB1, ZIC3, PAX1, KCNK9, SERPINA7, PRSS54, IRX2, IKZF3, PLCXD3, RESF1, YARS2, ZFP36L2, METTL15, TPTE, PABIR1, TRPS1, UNC5D, NUMB, OPCML, NRXN1, ZNF790, CERS3, MECOM, CDH8, CDYL, IL12RB2, KHDRBS3, GALC, PRPS2, TMEM114, ZNF462, ARHGAP6, MYOM2, ADRA2A, BEND5, LRMDA, THSD7B, WDR33, CDH11, DEFB112, SPATA19, RB1CC1, SRRM4, TRIM42, ARAP2, NRXN3, ZNF8, IL2, ZFP64, COL22A1, LONRF2, ZSCAN20, SQOR, CHL1, CXCR4, RBM19, MCTP2, LYZL1, SLC22A12
Column: 41467_2018_3590_MOESM6_ESM.xlsx-Data_S3_H3K9me3_ChIP-seq-Unnamed_18
Caption: On the other hand, a recent finding showing that the H**3**  Supplementary Data 3(XLSX 260 kb)

Genes (1651): DCAF8, SBNO1, THOC2, ASCC3, RAD51D, ATP2A3, MCRIP1, DMAP1, SLC35B4, TRAF4, ATF5, EIF3B, PNPLA2, ZNF221, MTF1, ZNF445, ARPC2, CITED4, TNNT1, KIF16B, TMPO, GABARAP, BZW1, BMP2K, TMEM205, PUM1, BST2, TMEM184C, PEAK1, DIP2A, KCNMA1, PTGS2, KIF15, CDYL2, FSD1L, TBC1D4, KIF3B, ALDH3A1, CNTF, CPNE3, GSTT1, ARHGAP11A, DPP3, TNRC18, CLCC1, SNF8, PRDM10, PTPN11, PPP1R9A, PDGFB, MET, BAD, CCDC18, DCP1A, MBNL3, GLRX, CRACD, ARHGEF26, AP3M1, ACACB, CGGBP1, HSPH1, ZNF791, TMF1, ZNF41, MRFAP1, STRIP2, HSPA4L, NFKB2, CCSAP, UCP2, STAP2, NEMP1, MEGF9, PMVK, CRK, TIMM17B, ONECUT2, ABLIM2, FANCB, NFKBIE, ENTPD5, LNPEP, MANEA, NALF2, SACK1A, CCL5, FAM110A, ALDH6A1, ZNF618, TIRAP, WNK1, MAST4, TMEM54, NKD1, LRRC37A3, UBA52, NCOR1, ZNF451, MGA, KCTD12, RAB26, DSG2, CEBPB, SLC1A1, UBXN7, ARFGEF2, LATS1, NFYA, KIF1B, FER, ZKSCAN8, SMCHD1, MLST8, WASHC4, MOGS, NCOA2, MAN1A1, FKTN, ZBTB33, SCRN2, MAGI3, SYNPO, MDH1, MYO5A, ACER3, BIRC6, BAGE5, DYNLL2, BBC3, C21orf91, USP6NL, TM7SF2, FAM217B, LNX2, PDZD8, CLTB, SLC25A1, RHOV, MED23, AGAP1, PTPN14, ANKHD1-EIF4EBP3, LBR, EDF1, ABCC2, LSM11, ZNF107, POLE4, PRPF38B, CLINT1, LCOR, ZNF141, DNAAF3, CIP2A, ZSCAN23, SLC68A1, NECTIN3, DOP1A, CHTOP, ELF3, DUSP14, CBL, NUP58, ZXDA, ANXA2, ATL2, GPANK1, SLF2, CDK6, MSMP, CSNK1A1, ZCCHC14, OSBPL3, VPS53, SHPRH, ITGBL1, BIRC3, UBA6, MMP19, AKAP11, STIL, SON, MANBAL, KIF14, PKN2, USP37, POLQ, ZFAND2B, STX2, NFX1, NDUFS5, FAIM, ITPKC, PPFIA1, RTN3, SLC36A1, PPP2R1B, STARD10, MTIF3, BDNF, CAPNS1, NDUFA13, MED1, ALKBH2, MRPL11, DENND4A, CLDN4, B9D1, TGFBI, PRKAR1B, NIPA1, MAP3K20, GPR180, RPS6KA2, HERC3, BCAM, RFX7, PSME1, CEP295, ERCC6, APH1A, MINDY2, SPTBN1, MTMR14, FRYL, LRRC58, ZNF28, ITPR3, PLD3, SPG11, DIAPH2, SLC50A1, YJU2, TCEAL3, BEX3, CREB3L2, SLC35H1, INSR, FAM13A, BBX, ATF3, LMTK2, PPIF, BACH2, LAGE3, AOX1, MAPK1, DYNC2H1, NCOA6, TNRC6A, SLC16A7, RPS27L, CCDC144A, RALGAPB, ICE2, ANKHD1, PISD, RAP2A, TRIP10, G3BP1, SLC44A1, GSN, PRR13, HMGCL, ARRB2, ADAT1, TICAM1, SLC25A26, KLF13, DOCK7, UBXN6, FKBP8, SFT2D2, MON2, SLC39A10, TMED8, EP400, ZBTB43, NAV3, BNIP1, OSBPL8, KRT10, GOLGA8T, HMGXB4, DNA2, ATL3, LAMP2, WNT4, MAP3K7, SLC30A4, SH3GLB2, VPS13D, NUP50, ACBD4, ZNF785, CACNB3, CFAP126, CDH16, GTF2A1, GABRE, ING4, SLC30A6, HEATR5B, ASRGL1, CRYBG3, RNF213, GPATCH2L, TRRAP, NHLRC2, GSDMD, NEU3, INTS6, TOPBP1, SYNM, CCDC24, TJP1, AMER1, PURB, HSD3B7, RPS29, DKK3, TP53I11, MRPL52, LIFR, NCEH1, ARID2, VASN, WWC2, RGP1, BPTF, CYP1B1, GIGYF2, SMIM19, SHTN1, BMAL2, ZNF780A, MRPS12, ABLIM1, ZNF619, ESPN, PIK3CA, RASSF7, OXR1, SLC10A3, ARL13B, MYO7A, C4BPB, TMEM14B, RPL39L, LRBA, TANC1, PLEKHM3, ENTPD4, FAT1, TMTC2, NUP205, FLT3LG, TMTC3, ACVR2B, AGPAT5, PLAAT3, MYL6, ATP13A3, VIRMA, SMN1, VNN1, PFDN6, MRPL28, IL15, ST3GAL1, NCR3LG1, DCAF4, MTX1, SUPT20H, KMT2D, DNAJB14, DALRD3, COL4A4, SWT1, REV3L, ZNF516, STMN3, ADRB2, SLC25A25, ZNF273, MLH3, DCAF17, EIF2AK2, MIDEAS, ZNF609, EP300, ZBTB41, PANK3, CDK2AP2, RPS19, PPP4R3B, FANCM, TUT4, ANKRD12, RPP21, GOLGA3, MIEF1, PLEKHA1, TAF1, TMEM134, ATRX, ZNF615, CTH, BAZ2A, ALMS1, LAMTOR4, EVA1A, RC3H2, EPG5, NR6A1, TANC2, HIPK1, IKZF2, FBXO45, ANKRD26, MAML3, TP63, SCEL, POFUT3, CLDN3, KLC4, GOLIM4, MAMLD1, PROS1, ATR, EFCAB14, NKTR, PM20D2, ASTN2, UEVLD, AREG, EVC, ZNF621, PSMD9, ECHS1, ZFC3H1, XIAP, NEDD4, SATB2, ETV3, INHBA, MED14, DAPK3, KNL1, ZBED4, THUMPD3, BICD1, MIS18BP1, SAMD8, G2E3, TMPRSS3, PTPRF, IPO5, PSMB4, ZC3H13, GK5, NENF, MYNN, MT1F, IRF1, ZDHHC20, PPM1L, ASPM, HDAC4, ZNF354B, IFI35, SLC26A2, S100A3, SMARCAD1, CADM4, DGUOK, FBXO44, WDFY3, EML4, ZNF573, ERN1, SOCS4, TICAM2, ROBO3, PHF20L1, TMEM164, ATP5MF, TRIM33, BIVM, CLMP, ZNF48, USP1, FNIP1, CD109, CORO1A, TRAM2, EHD1, DOCK5, PSMB8, MKI67, GDA, CSRNP3, ZNF736, ZNF841, LCA5, KAT5, CHFR, PAF1, BLTP3B, MYB, MRPL14, RBM26, CEP350, ENO2, E2F7, PPARGC1B, HNRNPH2, GLUD2, SCYL2, AOPEP, HSPA1A, CMTM4, ABHD2, NEK4, ATP7B, LEMD3, GM2A, ZNF326, SLC6A15, RNF6, HNRNPC, AKAP13, MATN2, FOXN2, HLTF, SLC12A2, CCDC12, ITGA6, ITPRIPL2, PDP2, LONRF3, ZC3H6, KIAA1549L, RERE, TIA1, TM2D2, STOX2, WDFY2, MAN2A1, UVSSA, BHLHE40, ARHGAP11B, CNTNAP3B, CLCN5, RPL38, SAFB, DNHD1, OAS2, ZYG11B, TAF1A, RNF169, WRN, ISYNA1, ATP6V0C, KIAA1958, MRE11, SGMS2, DMXL1, FYB1, TAF6, GOLGA4, COL5A2, NHLRC3, LMBRD2, DHX33, VPS13C, KIF21A, KRIT1, AGO2, XPO4, NIPBL, STRN, ANO6, PEF1, CSF1, PQBP1, LMAN1, EDNRA, SLC35A3, TRAFD1, PAAF1, KLHL29, CAMSAP2, RRM2B, SH2D3A, MYADM, PCYOX1, FKBP2, GON4L, APBB1, PLEKHA8, CERS6, ZBTB38, OTUD5, TNIP2, HPCAL1, PIM3, TPP2, EML5, ATAD2B, GAS2L3, PDCD6IP, DUSP4, UBR3, GPR107, PAFAH1B3, IBTK, STRADA, APPL1, ATE1, REST, MFGE8, IL18BP, ARHGAP45, CBFB, TCP11L1, MTR, OTUD4, ZFHX3, CHM, PKN1, CEP97, VWA1, ZMIZ1, DDX54, EEA1, MTNAP1, ZNF106, MYPN, USP9X, CYBRD1, HECTD1, PHIP, MAPK14, UBR1, CCDC117, PKIA, RPL24, NOTCH1, LYST, IFI6, SSH1, TMEM222, LVRN, FSD1, INTS12, WDR19, CALU, FRRS1, RFC1, PRKAR2A, SNAPC2, COA3, UQCR10, TNFAIP2, FIGNL1, NUP155, NR2C1, IPO8, XRN1, ENDOD1, ROCK1, BANF1, CEP170B, PHF20, CDC7, MST1R, GRAMD2B, FAT4, RGPD2, NIPAL1, ZNF678, ARB2A, EMSY, TSTD1, FIGN, MYO9A, FHIP1A, SLC33A1, MIB1, SPAG9, ANXA11, ARID4B, NSD3, KIRREL1, NEO1, TRPC1, PLAAT4, FDXR, XYLB, OBSCN, CASP8AP2, GREB1L, PRP4K, MFAP3, ENAH, CLDN9, ZNF426, APOBEC3F, USP28, PUM2, CEP78, POM121, B3GNT7, MAN1A2, PPP6R3, PLA2G4A, ZNF808, ALG10B, PET100, TCERG1, PRKAR2B, GALNT1, SEC24D, OTULIN, WASF2, CUL5, TCF20, ZFYVE19, ZBTB11, ZFX, SDF2, CSNK1G1, KICS2, KBTBD11, RBM41, CMTM3, CHML, NRIP1, VCPIP1, TGOLN2, ANKRD17, PHC3, NT5E, DPY19L4, FNDC3A, FBXO2, UTP20, BTRC, TMEM219, DENND2C, CCDC120, RELB, MAZ, DYNC2I2, UQCC2, HNRNPCL1, RHOBTB1, MAP2K3, STXBP1, GRB7, ZNF616, MAFG, SMOC2, REL, ELAPOR2, CANX, FUNDC2, GNL3L, FEM1B, NDUFC1, CNOT1, TK2, BTF3L4, ZFY, SLC2A13, ATP2A2, DROSHA, TMEM154, SEMA3B, ZGRF1, CD63, DOHH, CCDC68, TTPAL, NACAD, HEXIM2, KAT6B, SCARB2, UGGT1, MOK, MRPL27, NXPE3, DCAF1, ZNF414, GABBR1, BAZ2B, SLC7A11, AFMID, RASAL2, CLASP2, KRT19, SPATA13, PLEKHJ1, MYCBP2, UBR4, TMEM131, PSD3, MYLK, MPND, SNRPB, HMGN3, MSI2, CCDC186, ATF7IP, AAMDC, TRIM44, CARNMT1, CREB1, SMC5, ROPN1L, TUFT1, JARID2, H1-10, PRKDC, ELOB, ZNF594, MVP, SAXO6, SLC35D1, SETD7, KCNH3, RESF1, RFX3, CANT1, ARHGEF11, ATRN, RB1, LYRM7, RIMKLB, MIGA1, PTPRU, SEMA6B, MAFF, ZNF322, RAD54L2, KIF27, ATP11C, MAP1B, GAB1, UBR5, NCBP1, MNMIP1, NIN, PTCH1, NEIL2, DBNDD2, ZFYVE16, AIFM2, C1QL1, BCL7B, BANP, STK16, USF3, ZNF160, DPY19L3, AQR, BABAM2, TSSC4, DHPS, CACNG8, ACACA, CCP110, SCD, BRIP1, CPD, CHD6, TUT7, PDZD2, QSER1, OSBPL6, PHF6, ICE1, ZNF772, CCNT1, CDC42BPA, PPARA, KAT6A, ZBTB37, RTN2, TGFBR3, TAB3, NR3C1, FAM193A, TBC1D31, MRPL54, KMT2E, FAM219A, CCDC102A, CLASP1, GALNT12, ELF1, POPDC1, DLK2, RASSF8, ATM, ZNF507, HACE1, BIK, DIP2B, ABCC5, BACC1, SDHAF2, DENND2B, ITPK1, WDR4, ADAM10, ENTPD7, CHCHD5, PHF8, RNF217, INPP4A, NAB1, WDR83, TRIP6, ATP11A, ACSM3, ZNF501, RAD50, ZNF138, SEC23A, TLE2, ATP2B4, PAXBP1, SREK1, GPR63, THAP4, VPS13B, EGFR, MAP3K2, SNX13, ASPH, DMXL2, RFXANK, RIPK4, ZNF519, AHNAK, RAPGEF6, HIPK3, FBXO21, USP24, RAPH1, ZNF580, RALGAPA1, SZT2, ATP6V1F, RNF24, MBNL2, TMEM258, DCTN3, TTC28, ALPP, STRIP1, ARL5B, KCNAB2, CHD8, HELZ, DIXDC1, LRRC42, BMPR2, PRKCZ, APC, RBL1, DMBX1, ROBO1, MTMR6, SMAD5, PIGM, FAM13B, KRT80, PSMB9, FBLN2, RBM33, TTN, KLF12, SBF2, TMED7-TICAM2, TNKS, SPECC1L, ZNF699, ZNF275, CEP152, CDKN3, BABAM1, RPGRIP1L, RAB3GAP2, NUP98, PSME2, PDS5A, CD83, MVB12A, ROCK2, HSPA1B, FOXO3, HSPA13, BOD1L1, EDEM3, SLF1, ALG10, CDK17, STK4, SLC5A3, SELENOI, APAF1, DNAAF19, UBR2, STARD4, TENT5B, KLHDC9, ADCY1, PFKFB2, SOCS5, YY1AP1, PCLO, INAFM1, LMBR1, IRF7, KIF21B, MOB2, ETV5, SLX1A, TICRR, QTRT2, BRCA2, ZNF280C, DSP, RAB13, EXOC8, KLF5, SMG1, GLI3, FERMT1, KIF2A, CSTPP1, GCC2, CEP135, WHR1, ZDBF2, NEMF, PDE5A, HERC1, RPS6KA3, MT1X, JMJD1C, ID1, ANKRD50, CCNL2, TSC1, ZBTB39, MCM2, USP15, ZMAT3, UFL1, FAM135A, COMT, SESTD1, C11orf68, RCOR1, CLOCK, PIKFYVE, ATP11B, ANKRD36, FAAP20, BRD10, NR1D1, PCNX1, RAG1, SCAI, IL15RA, UBL5, SPG21, TMEM132A, RAP1GAP, TBCEL, ZNF397, NDUFB11, IL1RAP, PCBD1, HK2, RBM12B, ITSN2, NDUFA11, DPP8, CHD2, SSBP4, NF1, FZD3, CHMP2A, GOLGA8B, OBSL1, SACS, ARL10, AHNAK2, ZNF800, URB1, ZNF704, ZNF444, HECTD4, DUSP7, PURA, SMARCB1, ZNF780B, EHBP1, DAAM1, HOMER3, PPIP5K2, KIF20B, TMEM51, AGO4, HYCC2, BROX, LIN9, SEMA4G, TTBK2, POMK, WASF3, PSMB5, WDHD1, EDRF1, DST, CCSER1, GSTCD, DCBLD2, SASS6, THSD4, P4HA1, UGT8, TAF2, SRSF5, ISG20, CDC40, GPATCH11, DBNDD1, LIMD1, CPS1, LTN1, GABPA, DDIT3, BAIAP2, RPL28, MTBP, DDX46, ATP5ME, PPIP5K1, ARID3A, ZIC5, ZNF81, ADAM22, RALGPS2, RTL8A, RAB34, POLD4, HIPK2, PPP1R10, ATG101, COQ8B, ZBTB22, SANBR, TRIP11, MACF1, DSTYK, SNRNP35, ERCC6L2, PRSS8, STXBP5, CKAP2, TTF2, ZNF623, TPM2, ZNF142, HYCC1, FAR1, KLHL27, MDN1, GOLGA8A, MAP9, TMED1, FNDC3B, GAN, PHLDB2, CENPF, USP34, ZNF510, ARNT, SYDE2, EYA3, KITLG, CCDC88A, KDM7A, MRTFB, P2RY1, ZNF189, ASXL2, SKIC3, APRT, DOCK4, LTB, FHL2, TJP3, TBC1D32, DENND11, CCDC51, CDK13, SCML2, CACNA2D1, BLTP1, USP49, FAM20A, MMS22L, TASOR2, ZNF765, SLC10A7, GMDS, AIP, LY6E, ASB7, PYM1, UBN2, PSMB10, EXOC6B, SECISBP2L, LARP4, MAF1, ZMYM1, CPT1A, MYL6B, ERV3-1, LNPK, MRPL33, PRKAA1, DUSP10, RICTOR, C1QTNF6, CLCN3, HDGFL2, ZNF354C, PMF1, PRKAR1A, ATG2B, BTBD8, REEP2, WDR7, SAMD10, RAB24, TBCB, SEMA7A, COL4A3, SNRPN, RBP5, RND2, IFI27L2, FRAS1, SERPINA1, DIS3, CRELD1, MED13, POLR1B, TAF1L, ERP29, RHOD, DDAH2, FOXN3, ELK3, YBX2, RCBTB1, SUSD2, ZKSCAN1, SMS, SUGP2, DGKE, EXOC3L4, ZBTB34, CEP126, SRGAP1, LAMTOR1, NOM1, ZBED6, ITGA1, TENM3, FAM199X, HOMER1, PER1, GTPBP6, RBBP5, ATP10D, CDK12, LEPR, PRTG, RBAK, ZNF468, NOP9, SOX7, ISOC2, VWDE, TRPM7, SGO1, SKIL, NSD1, SERINC3, RANBP2, SULT1A3, LIN52, RCAN3, DNAL4, SSH2, HEATR1, CIAO2B, UBXN11, AZIN1, MOSPD2, SRSF10, CPNE2, NDUFAF3, ZNF550, MMP16, CFAP44, P3H2, EIF4EBP2, GJA1, PDS5B, KPNA3, ZYX, PGM3, ZNF714, CFH, EFNA1, SYT16, CREBZF, MISP, DHFR2, TSPAN1, ECT2, C14orf132, ZNF790, ASH1L, GNAQ, NFXL1, DNAJC10, BDP1, ZNF268, RECQL, PBRM1, HERC2, NEK7, MED13L, ITPR1, SIKE1, PHACTR2, ZNF281, S100A5, SF3B1, ZMYND8, ADA, FDX2, DDI2, TPM1, TP53INP1, ZNF292, ZNF234, MICAL2, ZNF219, KPTN, SGO2, STT3B, FAM169A, KBTBD7, N4BP2, CRIP2, ZNF845, TPR, IQGAP1, LUZP1, FNIP2, USE1, NOS1, MYSM1, GCLM, CEP290, ATF2, BRWD3, YEATS2, AHI1, ADGRL3, ATP7A, DOCK9, KIF5B, NFIB, PIK3C2A, ATP9A, CASP2, BTBD7, SRSF6, LRP6, FKBP14, IREB2, HMGA2, TEP1, TMC7, MTCL2, FAM168A, RSF1, SAMD9, IRAK4, ZNF121, MOB1A, LLGL2, TACSTD2, MOB1B, ZNF37A, ATXN7, ZNF782, CALB2, TRIM56, XRCC2, NHS, BID, ZBTB6, ZNF559-ZNF177, GAPVD1, BTAF1, FGD4, ULK2, ZMYM4, UBE4A, ZNF117, CCHCR1, MIER3, SLC11A2, HCFC1R1, RGPD3, LY6K, DENND2A, RBM15, CHORDC1, ANKRD52, UBTD1, SH3TC2, ERC1, TNPO1, ZNF224, METTL26, ZNF236, ARHGAP5, KIDINS220, SLC26A6, IFT80, YBX3, HACD2, CBR3, KATNAL1, DIAPH3, ARFGEF1, UCHL5, ZNF638, KMT2C, PALM, PPFIBP1, TAOK1, CHD9, TARBP2, ITPA, CBFA2T2, ERCC4, IPO7, PPP1R12B, HMBOX1, AP4E1, PDE4D, USP53, REV1, TSEN34, RAI14, FMC1-LUC7L2, NXN, NUP62CL, SYNGR2, ARHGAP32, INHBB, GPD2, TET2, TPRG1, CNOT6, CKLF, AURKAIP1, PASK, SBSN, RAB11FIP2, OVCA2, ATG13, NBPF11, KBTBD6, SEC16A, ARHGEF16, SARNP, ROGDI, TARBP1, INTS2, VPS50, IFI30, CPLANE1, AXL, S100A4, CST6, INVS, AQP3, INTS8, TRAPPC8, SEC24A, NDUFB2, RASA1, DGKH, SLC25A39, SDE2, SHISA5, NINJ1, HEATR5A, R3HCC1L, MIB2, BARD1, SOS1, WDR27, GHDC, CFB, BRD3, C5orf24, PRRC2C, LMLN, ELMOD2, OLFML2B, ACAP2, STX4, FNBP1L, RASA2, TCF12, ANKS3, CACFD1, SLFN5, ATAD2, KIAA0586, MARCKSL1, AFDN, DMKN, VWA8, ARHGEF12, UBL7, HINT2, DLX4, BMI1, GMCL1, ANAPC1, LDLR, MLF2, DENND4C, BICD2, NUFIP2, LIG4, MAP3K9, TTC21B, BAZ1A, KLHL11, SGPP2, PGAP1, HOOK3, ITM2C, AGL, POLR1A, IRS1, ILK, CDKL5, KIAA1671, MKLN1, RPL41, CUTA, SLTM, RAB27B, DCAF7, ZC3H12C, ZNF562, UBASH3B, OSMR, UNC5B, CPAP, SCAF11, STXBP4, NR2C2, PTAR1, BACE1, BORCS8, RUFY3, HPS3, HSPA8, TULP4, TRIM23, TMOD2, PJA2, PIGN, ZNF605, SLC6A6, TBC1D5, ZNF264, PDLIM2, NBPF1, MX1, PPP4R2, TTC14, SLC25A24, CSRNP1, S100A10, RFNG, PLA2G15, RELCH, MTMR9, ZNF551, PREPL, WNT10A, LIN54, YIPF1, KLHL9, NBPF9, FAM161A, CNTNAP3, CDV3, RNF145, UGGT2, TNRC6B, ADCY7, RIC1, RYR2, NBEAL1, TMTC4, TNKS2, ARFGEF3, EDEM1, SDSL, EPS8L2, HDAC9, SLC4A7, RDX, KTN1, ANKRD18A
Column: 41467_2018_3590_MOESM8_ESM.xlsx-Data_S5_RNA-seq_IPA_analysis-Supplementary_Data_5_Ingenuity_pathway_analysis_IPA_of_the_differentially_expressed_genes_in_C_EBPβ_knockdown_cells
Caption: identify C/EBPβ-regulated genes genome wide. We found that 1238 genes were consistently downregulated and **5**  Supplementary Data 5(XLSX 2607 kb)

Paper: PMC5928165 (part 2 of 2)
